Gene lists read by software from the paper's tables and supplementary files (Rummagene). Names were converted to human gene symbols, whatever the organism studied; row order is not kept.

Genes (10): ARL2 CDK18 GRAMD1B MAB21L1 MMP7 NAT14 NFKBIL1 PNPLA7 TAF10 ZG16B
Column: 13058_2024_1861_MOESM2_ESM.xlsx-Supplemental_Table_S1-Unnamed_2

Genes (35): ASRGL1 ATN1 BLTP3B C17orf100 CPVL DDA1 DDIT3 DYNC1I1 ENPP5 GLMP HLA-DQB2 IDH2 KIAA1217 KIF21B LRRC14 MARK4 MORF4L1 NRCAM PIGM PIP4K2C PRUNE1 RMC1 RNF149 RNPEPL1 RTN2 RYR3 SKA1 SLC38A10 SNX13 TMCC2 TMEM147 TMEM9 USF2 ZNF354C ZNRF3
Column: 13058_2024_1861_MOESM2_ESM.xlsx-Supplemental_Table_S2-Unnamed_5

Genes (353): ABCC5 ABTB1 ACTR3 ADAM11 ADAMTS7 ADCK2 ADGRB1 ADO AGBL5 AHCY ALDH16A1 ALG1 ALKBH5 ALPL ANKRD46 ANKRD54 ANTXR2 AP2A2 AP5B1 APC2 ARFRP1 ARG2 ARHGAP20 ASRGL1 ATAD1 ATMIN ATN1 BAG6 BFSP2 BMI1 BMP8B BRMS1L BRSK1 BRWD1 C11orf58 C1orf122 C4BPB C5orf24 CAPG CAPN1 CARD9 CARM1 CASP10 CASP9 CASR CBR1 CCDC32 CCNC CCR1 CDHR1 CDK18 CDKAL1 CDYL2 CEACAM21 CECR2 CELSR3 CERT1 CFAP263 CGREF1 CHD1 CHRNB1 CLDN14 CLNS1A CNIH2 CNN2 COL4A3 CSKMT CSMD3 CSNK2B CTSS CUEDC1 CYP1A1 DCHS2 DCTN2 DDIT3 DHRS1 DLAT DNAH1 DNAJC5 DNAL1 DNM3 DOP1B DPP3 DYNC1I1 EDN1 EFCAB10 EFCAB13 EFEMP2 EFR3A EHBP1L1 EIF3B ELMOD3 EMC1 EML5 EMP2 ENOPH1 EPS8L2 ERLN EXOC2 EYA2 FADS3 FAM114A1 FAM167A FAM193B FAM216A FAM89B FDXR FGFRL1 FIRRM FKBPL FMN1 FOSB FOXO3 FRK FRMD8 FRS3 FXR2 GAA GAPDHS GLOD4 GNAT2 GNGT2 GP1BA GPN2 GPS1 GSTM4 GTF2H4 H2BC17 HDDC3 HLA-DQB2 HLA-DRB5 HNRNPUL2 HROB HS3ST1 HYDIN IFI30 IFT22 IL1A INAVA INPP4B INPP5D IREB2 ITGB5 JHY JMJD6 JMY JUND KDM1A KIAA1217 KIAA2013 KIF21B KIF3A KLHL8 KMT5B KMT5C KTN1 KYAT1 LACTB LMF2 LRP3 LRRC56 LTBR LZTR1 MAFA MAGI3 MAK MAPK15 MAPK8IP2 MARK4 MATK MCL1 MGRN1 MIGA2 MLST8 MMP7 MOCS2 MORF4L1 MPZL3 MRM2 MRPS14 MRPS22 MYO5B MYO9B NAT10 NAT14 NAXD NDE1 NDUFB3 NEDD4 NFKBIL1 NFU1 NIPSNAP3A NLRP6 NOL11 NPAS2 NPRL3 NPTXR NRCAM NREP NT5DC2 NUDT1 NUTF2 OPLAH OR2B6 P4HTM PABPC4 PALS1 PCCB PDLIM1 PER1 PES1 PFDN2 PI4K2B PIGZ PIK3R1 PIP4K2C PITX1 PLCD4 PNPLA7 POC1A POLK PPFIA3 PPM1M PPP1R10 PPP1R12C PPP6R1 PREB PRICKLE2 PRKCA PRPF3 PRR22 PSEN2 PTPRJ R3HDM2 RAB3IP RAC2 RASA2 RASGRP3 RASSF8 RBBP5 RC3H1 RCBTB1 RCOR1 RDH11 RHBDF2 RMC1 RNF149 RNGTT ROBO1 RPAP3 RPS19BP1 RSBN1L SAAL1 SACK1G SBF1 SCARB1 SCYL1 SEC22A SEPTIN2 SERINC1 SERPINB1 SETDB2 SFT2D3 SH3RF1 SHROOM3 SIPA1 SIRT6 SKIC2 SLC16A5 SLC19A2 SLC25A37 SLC27A3 SLC29A2 SMARCA4 SMIM13 SMYD3 SNAPC4 SNRNP70 SNX13 SP8 SPCS1 SPECC1 SPOCK2 SPON2 SRGAP1 SSR2 ST6GALNAC2 STAU1 STK25 STOML1 SUN1 SURF2 SYCE1L TAF6L TANGO2 TAPBPL TBL3 TCF19 TGM2 THRSP TIMM29 TLE4 TMC4 TMCC2 TMEM106C TMEM119 TMEM179B TMEM259 TMEM63A TNF TNFRSF1B TNFSF12 TRIB2 TRIM29 TRIM72 TRIOBP TRPM7 TSPYL4 TXNRD2 UBE2E3 UBTF USP38 USP54 UTP15 VTI1B VWA7 VWCE WDR77 ZBTB10 ZBTB12 ZCCHC3 ZEB2 ZFP1 ZFP41 ZFP57 ZFR2 ZKSCAN3 ZMIZ2 ZNF132 ZNF19 ZNF251 ZNF354C ZNF391 ZNF410 ZNF48 ZNF485 ZNF548 ZNF598 ZNF700 ZNF773 ZNF846 ZNRD2 ZNRF3
Column: 13058_2024_1861_MOESM2_ESM.xlsx-Supplemental_Table_S4-Supp_Table_S4_AR_mediated_PGx-eQTL_genes_and_associated_with_all_GWAS_traits_from_GWAS_catalog

Genes (6): AHCY MAGI3 NEDD4 PITX1 TLE4 ZFP57
Column: 13058_2024_1861_MOESM2_ESM.xlsx-Supplemental_Table_S5-Unnamed_3

Genes (41): ADAMTS7 AHCY BRMS1L C5orf24 CASP10 CEACAM21 CSNK2B EFCAB10 FAM193B FRK FRS3 HLA-DQB2 JHY KMT5C MAGI3 MAPK15 MMP7 MORF4L1 NAT14 NAXD NDUFB3 NEDD4 NFKBIL1 OPLAH PABPC4 PITX1 PLCD4 POC1A PPP1R12C PPP6R1 SLC16A5 SLC25A37 SNX13 SPOCK2 TAPBPL TLE4 TNF TSPYL4 ZBTB10 ZFP57 ZKSCAN3
Column: 13058_2024_1861_MOESM2_ESM.xlsx-Supplemental_Table_S6-Unnamed_5

Paper: PMC11225427
